Paper: PMC7821633
Source: Rummagene, which extracts columns of genes from supplementary tables. Genes are given as human symbols even where the study used another organism, and not in the table's order.

Column: 12860_2021_346_MOESM8_ESM.xlsx-EM7-Node_1
Caption: pairs (see Methods), 206 genes were retained in EM7, including 4 young-zinc-finger-containing KZFPs (ZNF267, ZNF**8**)  Additional file 8. The wTO of genes in EM7 or BM5 (related to Fig. 6 and Figure S6 in Additional file 1)
Genes (147): AAAS ACVR2A ALMS1 ANAPC2 ANLN ARFGAP1 ASPM ATP6AP1 AUNIP BCL3 BRD9 BRPF1 C1orf226 CASP2 CCDC14 CCDC150 CDC20 CDC25A CENPO CEP128 CEP131 CEPT1 CHEK1 CHFR CKAP2 CLSPN CNOT1 COPG2 CPAP CRKL CSNK2A1 CTTN DBF4B DDIAS DGCR8 DHX8 DNAAF5 DNAJC14 DTL DVL2 ELAC2 ERCC6L ESCO2 ESPL1 EXD2 FAM117B FANCE FGFR2 FIGNL1 FOXM1 GTF3C2 HEATR1 HJURP IDE IGF2BP3 INCENP INTS4 INTS8 IQGAP2 JAM3 KANK1 KCNK1 KIF14 KIF16B KIF23 KIF2C KIF4A KMT5C KNL1 KPNA6 LARGE1 LIG3 LIMK1 MAD1L1 MAPK14 MEX3C MEX3D MMS19 MRE11 MSL3 MTHFSD MYBBP1A NACC1 NCAPH NCK2 NR2C1 NR6A1 NUCB1 NUP155 NUP50 OPA3 OXSR1 PASK PCGF3 PGS1 PIK3C2A PLXNA1 PODXL POLA1 PRPF3 PTBP1 PTPN12 PTPN14 QTMAN RALBP1 RBBP5 REEP5 RFFL RHBDD1 RHBDF1 RNF181 RP9 RPAP1 RPS6KC1 RRP15 SASS6 SH3BP5L SH3PXD2B SLAIN1 SLC12A9 SPINDOC STIL SWT1 SYT7 TAF5 TBC1D14 TEX15 TGIF2 THBD TMEFF2 TMEM256 TRIM36 TRIM37 TRIM6 TROAP TTK TUT7 UBE3B WDR48 XAB2 XXYLT1 ZDHHC7 ZNF227 ZNF267 ZNF280C ZNF419 ZSCAN29

Column: 12860_2021_346_MOESM8_ESM.xlsx-EM7-Node_1_gene_name
Genes (148): AAAS ACVR2A ALMS1 ANAPC2 ANLN ARFGAP1 ARHGAP11B ASPM ATP6AP1 AUNIP BCL3 BRD9 BRPF1 C1orf226 CASP2 CCDC14 CCDC150 CDC20 CDC25A CENPO CEP128 CEP131 CEPT1 CHEK1 CHFR CKAP2 CLSPN CNOT1 COPG2 CPAP CRKL CSNK2A1 CTTN DBF4B DDIAS DGCR8 DHX8 DNAAF5 DNAJC14 DTL DVL2 ELAC2 ERCC6L ESCO2 ESPL1 EXD2 FAM117B FANCE FGFR2 FIGNL1 FOXM1 GTF3C2 HEATR1 HJURP IDE IGF2BP3 INCENP INTS4 INTS8 IQGAP2 JAM3 KANK1 KCNK1 KIF14 KIF16B KIF23 KIF2C KIF4A KMT5C KNL1 KPNA6 LARGE1 LIG3 LIMK1 MAD1L1 MAPK14 MEX3C MEX3D MMS19 MRE11 MSL3 MTHFSD MYBBP1A NACC1 NCAPH NCK2 NR2C1 NR6A1 NUCB1 NUP155 NUP50 OPA3 OXSR1 PASK PCGF3 PGS1 PIK3C2A PLXNA1 PODXL POLA1 PRPF3 PTBP1 PTPN12 PTPN14 QTMAN RALBP1 RBBP5 REEP5 RFFL RHBDD1 RHBDF1 RNF181 RP9 RPAP1 RPS6KC1 RRP15 SASS6 SH3BP5L SH3PXD2B SLAIN1 SLC12A9 SPINDOC STIL SWT1 SYT7 TAF5 TBC1D14 TEX15 TGIF2 THBD TMEFF2 TMEM256 TRIM36 TRIM37 TRIM6 TROAP TTK TUT7 UBE3B WDR48 XAB2 XXYLT1 ZDHHC7 ZNF227 ZNF267 ZNF280C ZNF419 ZSCAN29

Column: 12860_2021_346_MOESM8_ESM.xlsx-EM7-Node_2
Genes (151): ABHD15 ACVR2A ACVR2B ALMS1 ANAPC2 ARFGAP1 ARHGAP11A ATP6AP1 BRD9 BRPF1 BUB1B CASP2 CCDC14 CCDC150 CCNB1 CDC25A CDT1 CDYL CENPE CENPO CENPP CEP128 CEP131 CHAF1A CHEK1 CHFR CKAP2 COPG2 CPAP CRKL CTTN DBF4B DCLRE1A DDIAS DGCR8 DHX8 DNAAF5 DTL ENAH ERCC6L ESCO2 ESPL1 EVC2 EXO1 FAM117B FAM131C FANCE FBXL6 FGD6 FMNL2 FOXM1 GAREM2 GJC1 GTF3C2 HASPIN HAUS5 HEATR1 HJURP IDE INCENP INTS4 INTS8 IQGAP2 JADE3 JAM3 KANK1 KCNK1 KDM4D KIF14 KIF18A KIF18B KIF23 KIF2C KMT5C KNL1 KPNA6 LARGE1 LIMK1 MAPK14 MEX3C MEX3D MMS19 MTHFSD MTOR MYBBP1A NACC1 NCK2 NOP2 NR2C1 NUP50 OXSR1 PAK2 PASK PCGF3 PGS1 PIK3C2A PLCXD1 PLXNA1 POLA1 POLG2 POU2F1 PRPF3 PTPN12 PTPN14 QSOX2 RAD54B RBBP5 RBPMS REEP5 RNASE4 RP9 RPAP1 RRM2 RTL10 SASS6 SERINC5 SH3BP5L SH3PXD2B SHCBP1 SLAIN1 SLC12A9 SLC26A6 SPINDOC STIL STK25 SWT1 TADA2A TAF10 TAF5 TENT5B THAP9 TLN2 TMEFF2 TMEM256 TRIM36 TROAP TTLL4 TUT7 UBE3B UTP14A WDR48 XXYLT1 ZDHHC7 ZNF267 ZNF280C ZNF419 ZNF501 ZNF845 ZNF93 ZNF98 ZSCAN29

Column: 12860_2021_346_MOESM8_ESM.xlsx-EM7-Node_2_gene_name
Genes (157): ABHD15 ACVR2A ACVR2B ALMS1 ANAPC2 ARFGAP1 ARHGAP11A ARHGAP11B ATP6AP1 BRD9 BRPF1 BUB1B CASP2 CCDC14 CCDC150 CCNB1 CDC25A CDT1 CDYL CENPE CENPO CENPP CEP128 CEP131 CHAF1A CHEK1 CHFR CKAP2 COPG2 CPAP CRKL CTTN DBF4B DCLRE1A DDIAS DGCR8 DHX8 DNAAF5 DTL ENAH ERCC6L ESCO2 ESPL1 EVC2 EXO1 FAM117B FAM131C FANCE FBXL6 FGD6 FMNL2 FOXM1 GAREM2 GJC1 GTF3C2 HASPIN HAUS5 HEATR1 HJURP IDE INCENP INTS4 INTS8 IQGAP2 JADE3 JAM3 KANK1 KCNK1 KDM4D KIF14 KIF18A KIF18B KIF23 KIF2C KMT5C KNL1 KPNA6 LARGE1 LIMK1 LPCAT1 LRP6 MAPK14 MEX3C MEX3D MMS19 MTHFSD MTOR MYBBP1A NACC1 NCK2 NOP2 NR2C1 NUP50 OXSR1 PAK2 PASK PCGF3 PGS1 PHRF1 PIK3C2A PLCXD1 PLXNA1 POLA1 POLG2 POU2F1 PRPF3 PTPN12 PTPN14 QSOX2 RAD54B RBBP5 RBPMS RCC2 REEP5 RNASE4 RP9 RPAP1 RRM2 RTL10 SASS6 SERINC5 SH3BP5L SH3PXD2B SHCBP1 SKA1 SLAIN1 SLC12A9 SLC26A6 SPINDOC STIL STK25 SWT1 TADA2A TAF10 TAF5 TENT5B THAP9 TLN2 TMEFF2 TMEM256 TRIM36 TROAP TTLL4 TUT7 UBE3B UTP14A WDR48 XXYLT1 ZDHHC7 ZNF267 ZNF280C ZNF419 ZNF501 ZNF845 ZNF93 ZNF98 ZSCAN29

Column: 12860_2021_346_MOESM8_ESM.xlsx-BM5-Node_1
Genes (384): AAR2 AASDHPPT ABCA12 ABHD17C ACTG1 ACTR3 ACVR1B ACVR2A ADGRG1 AFAP1 AGFG2 ALDH1A1 ANKMY2 ANKRD45 ANKRD50 ANXA11 AOPEP APH1A AREL1 ARHGAP18 ARHGAP26 ARHGAP33 ARHGAP35 ARHGAP39 ARHGAP9 ARK2C ARL10 ARMC6 ARMCX1 ASCL1 AZIN1 BACH2 BCL2 BCL7A BDKRB2 BRME1 BSPRY BTF3L4 BTN3A3 BZW2 C20orf96 C22orf23 CA4 CACFD1 CACNG4 CARHSP1 CBFA2T2 CCDC112 CCDC146 CCDC88C CCDC89 CCDC90B CD24 CD276 CD74 CDKN2A CFTR CHD3 CHRNB3 CHST11 CIB2 CMYA5 CNGA3 COA7 COCH CRMP1 CRYGD CSK CSNK1E CSRP2 CTSZ CTTNBP2 CUEDC1 CXXC4 CYBC1 CYTH2 DBN1 DCC DCK DCX DDR1 DLGAP4 DLL3 DNAJC21 DPEP1 DPYSL3 DPYSL5 DRC9 DTD2 DTNA DYNC1I2 DYNLT1 DYRK2 EDA EFNB2 EFR3A ELAVL4 EPHA3 EPHB2 EPS8L1 F2R FAABTP FADS2 FADS6 FAM110A FAM167B FAM171A2 FANCF FAT3 FBLIM1 FBN3 FBXO46 FCRL6 FGD1 FKBP11 FNBP1L FOXK1 FRMD4A FRMD4B FSD1L GAL3ST4 GAREM2 GLB1L2 GMIP GNA12 GNG4 GOLGA6L4 GPC2 GPR161 GPR173 GPRASP3 GRAMD1A GRAMD4 GSDME GSK3B GSPT2 GSTM4 GTF2IRD1 GTF2IRD2 HAPSTR1 HAS3 HCFC2 HCN4 HDDC2 HDGFL3 HDIP1 HECA HES6 HEXB HGFAC HMGCR HSD17B14 HSDL1 HSPB2 IDH1 IDI2 IGFBP2 IGSF3 IGSF9 IMPDH1 INTS12 IP6K3 IQCE IRF1 IRF2BPL ISYNA1 ITGB8 ITM2B JPT1 KANK1 KBTBD3 KBTBD4 KIF26A KLHL25 KLHL7 KSR1 LACTB LCN10 LMOD1 LPAR2 LRFN4 LRMDA LRP5 LRRC3 LRRC61 LRRC75A LURAP1 LVRN MAGED1 MAGED4 MAGED4B MAP10 MAP1B MAP2 MAP4K4 MAP7 MAPRE1 MARCKSL1 MARK1 MASP1 MAST2 MBNL2 MBOAT2 MEMO1 MEX3D MGST2 MIDN MKRN3 MLLT3 MLXIPL MMP15 MN1 MNT MOCS3 MOSPD1 MOSPD3 MPIG6B MPPED2 MYC MYCN MYH14 MYL3 MYRFL NAA30 NAV1 NEBL NEO1 NETO2 NFIL3 NIPAL3 NIPSNAP3B NKAIN3 NLE1 NMT1 NNAT NOL4L NR3C1 NRG1 NT5C3A NUDT7 NUPR1 PAFAH1B3 PAIP1 PAX4 PBX1 PBX4 PCYT1B PFKFB4 PHETA1 PHF13 PHF14 PHYHD1 PIP5K1B PIR PLCE1 PLK3 PLSCR3 PLXNA1 POU3F2 PPM1E PPM1H PPM1L PPP1R14B PPP2R3A PRR13 PTP4A1 PTPRS PVALB PXDN PXYLP1 PYCARD RALA RANBP6 RAPH1 RBM15B RGMA RIN1 RIOX1 RND3 RNF24 RNF6 RPAIN RPS2 RTL8B RUFY3 S100A13 SBK1 SCMH1 SCN1B SCPEP1 SCRT2 SEMA3C SEPTIN8 SH3BP2 SHLD3 SHOC2 SIAH1 SLC16A2 SLC25A29 SLC35E2B SLC35G5 SLC44A3 SLC9A1 SLCO5A1 SMAP1 SMPX SMURF1 SNX4 SOWAHC SOX11 SPAST SPIN1 SRC SRR SRSF12 SSH3 ST6GAL2 ST8SIA2 ST8SIA4 STARD3NL STEAP2 STRADB SULT1E1 SVBP SYPL2 TBC1D14 TCAF1 TEKT2 TESK2 THSD7A TIMM29 TIPRL TKTL1 TLCD4 TMEFF1 TMEM126B TMEM132A TOX3 TP53RK TPMT TPSG1 TRAF4 TRIM16 TRIM17 TRO TSNARE1 TSPAN2 TSPEAR TSPYL5 TTLL1 TUBA1A TUBB2B TUBB3 UBE2D1 UBE2L6 UGCG VASH1 VAT1 VAV2 VCPIP1 VTA1 WFDC1 WIZ WNT4 XPR1 ZBTB7B ZC4H2 ZFP1 ZFP64 ZFP69 ZFTA ZMIZ1 ZNF319 ZNF354A ZNF436 ZNF565 ZNF668 ZNF696 ZNF697 ZNF711 ZNF764 ZNF775 ZSWIM4 ZUP1

Column: 12860_2021_346_MOESM8_ESM.xlsx-BM5-Node_1_gene_name
Genes (386): AAR2 AASDHPPT ABCA12 ABHD17C ACTG1 ACTR3 ACVR1B ACVR2A ADGRG1 AFAP1 AGFG2 ALDH1A1 ANKMY2 ANKRD45 ANKRD50 ANXA11 AOPEP APH1A AREL1 ARHGAP18 ARHGAP26 ARHGAP33 ARHGAP35 ARHGAP39 ARHGAP9 ARK2C ARL10 ARMC6 ARMCX1 ASCL1 AZIN1 BACH2 BCL2 BCL7A BDKRB2 BRME1 BSPRY BTF3L4 BTN3A3 BZW2 C20orf96 C22orf23 CA4 CACFD1 CACNG4 CARHSP1 CBFA2T2 CCDC112 CCDC146 CCDC88C CCDC89 CCDC90B CD24 CD276 CD74 CDKN2A CFTR CHD3 CHRNB3 CHST11 CIB2 CMYA5 CNGA3 COA7 COCH CRMP1 CRYGD CSK CSNK1E CSRP2 CTSZ CTTNBP2 CUEDC1 CXXC4 CYBC1 CYTH2 DBN1 DCC DCK DCX DDAH2 DDR1 DLGAP4 DLL3 DNAJC21 DPEP1 DPYSL3 DPYSL5 DRC9 DTD2 DTNA DYNC1I2 DYNLT1 DYRK2 EDA EFNB2 EFR3A ELAVL4 EPHA3 EPHB2 EPS8L1 F2R FAABTP FADS2 FADS6 FAM110A FAM167B FAM171A2 FANCF FAT3 FBLIM1 FBN3 FBXO46 FCRL6 FGD1 FKBP11 FNBP1L FOXK1 FRMD4A FRMD4B FSD1L GAL3ST4 GAREM2 GLB1L2 GMIP GNA12 GNG4 GOLGA6L4 GPC2 GPR161 GPR173 GPRASP3 GRAMD1A GRAMD4 GSDME GSK3B GSPT2 GSTM4 GTF2IRD1 GTF2IRD2 HAPSTR1 HAS3 HCFC2 HCN4 HDDC2 HDIP1 HECA HES6 HEXB HGFAC HLA-DPA1 HLA-DPB1 HMGCR HSD17B14 HSDL1 HSPB2 IDH1 IDI2 IGFBP2 IGSF3 IGSF9 IMPDH1 INTS12 IP6K3 IQCE IRF1 IRF2BPL ISYNA1 ITGB8 ITM2B JPT1 KANK1 KBTBD3 KBTBD4 KIF26A KLHL25 KLHL7 KSR1 LACTB LCN10 LMOD1 LPAR2 LRFN4 LRMDA LRP5 LRRC3 LRRC61 LRRC75A LSS LURAP1 LVRN MAGED1 MAGED4 MAGED4B MAP10 MAP1B MAP2 MAP4K4 MAP7 MAPRE1 MARCKSL1 MARK1 MASP1 MAST2 MBNL2 MBOAT2 MEMO1 MEX3D MGST2 MIDN MKRN3 MLLT3 MLXIPL MMP15 MN1 MNT MOCS3 MOSPD1 MOSPD3 MPIG6B MPPED2 MYC MYCN MYH14 MYL3 MYRFL NAA30 NAV1 NEBL NEO1 NETO2 NFIL3 NIPAL3 NIPSNAP3B NKAIN3 NLE1 NMT1 NNAT NOL4L NR3C1 NRG1 NT5C3A NUDT7 NUPR1 PAFAH1B3 PAIP1 PAX4 PBX1 PBX4 PCYT1B PFKFB4 PHETA1 PHF13 PHF14 PHYHD1 PIP5K1B PIR PLCE1 PLK3 PLXNA1 POU3F2 PPM1E PPM1H PPM1L PPP1R14B PPP1R18 PPP2R3A PRR13 PTP4A1 PTPRS PVALB PXDN PXYLP1 PYCARD RALA RANBP6 RAPH1 RBM15B RGMA RIN1 RIOX1 RND3 RNF24 RNF6 RPAIN RPS2 RTL8B RUFY3 S100A13 SBK1 SCMH1 SCN1B SCPEP1 SCRT2 SEMA3C SH3BP2 SHLD3 SHOC2 SIAH1 SLC16A2 SLC25A29 SLC35E2B SLC35G5 SLC44A3 SLC9A1 SLCO5A1 SMAP1 SMPX SMURF1 SNX4 SOWAHC SOX11 SPAST SPIN1 SRC SRR SRSF12 SSH3 ST6GAL2 ST8SIA2 ST8SIA4 STARD3NL STEAP2 STRADB SULT1E1 SVBP SYPL2 TBC1D14 TCAF1 TEKT2 TESK2 THSD7A TIMM29 TIPRL TKTL1 TLCD4 TMEFF1 TMEM126B TMEM132A TOX3 TP53RK TPMT TPSG1 TRAF4 TRIM16 TRIM17 TRO TSNARE1 TSPAN2 TSPEAR TSPYL5 TTLL1 TUBA1A TUBB2B TUBB3 UBE2D1 UBE2L6 UGCG VASH1 VAT1 VAV2 VCPIP1 VTA1 WFDC1 WIZ WNT4 XPR1 ZBTB7B ZC4H2 ZFP1 ZFP64 ZFP69 ZFTA ZMIZ1 ZNF319 ZNF354A ZNF436 ZNF565 ZNF668 ZNF696 ZNF697 ZNF711 ZNF764 ZNF775 ZSWIM4 ZUP1

Column: 12860_2021_346_MOESM8_ESM.xlsx-BM5-Node_2
Genes (393): AAR2 AASDHPPT ABCA12 ABHD17C ACTG1 ACTR3 ACVR1B ACVR2A ADGRG1 AFAP1 AGFG2 ALDH1A1 ANKMY2 ANKRD45 ANKRD50 ANXA11 AOPEP APH1A AREL1 ARHGAP18 ARHGAP26 ARHGAP35 ARHGAP39 ARHGAP9 ARK2C ARL10 ARMC6 ARMCX1 ASCL1 AZIN1 BACH2 BCL2 BCL7A BDKRB2 BRME1 BSPRY BTF3L4 BTN3A3 BZW2 C20orf96 C22orf23 C8orf82 C8orf89 CA4 CACFD1 CACNG4 CARHSP1 CBFA2T2 CCDC112 CCDC146 CCDC88C CCDC89 CCDC90B CD24 CD276 CD74 CDKN2A CHD3 CHRNB3 CHST11 CIB2 CMYA5 CNGA3 COA7 COCH CRYGD CSK CSNK1E CSRP2 CTSO CTSZ CTTNBP2 CUEDC1 CXXC4 CYBC1 CYTH2 DBN1 DCC DCK DCX DDR1 DISP3 DLGAP4 DLL3 DNAJC21 DPYSL3 DPYSL5 DRC9 DTD2 DTNA DUSP18 DYNC1I2 DYNLT1 DYRK2 EDA EFNB2 EFR3A ELAVL4 EPHA3 EPHB2 EPS8L1 F2R FAABTP FADS2 FADS6 FAM110A FAM167B FAM171A2 FANCF FAT3 FBLIM1 FBN3 FBXO46 FCRL6 FGD1 FNBP1L FOXK1 FRMD4A FRMD4B FSD1L GAL3ST4 GAREM2 GDF9 GJB3 GLB1L2 GMIP GNA12 GNG4 GOLGA6L4 GPC2 GPR161 GPR173 GPRASP3 GRAMD1A GRAMD4 GRIK3 GSDME GSK3B GSPT2 GSTM4 GTF2IRD1 GTF2IRD2 HAPSTR1 HAS3 HCFC2 HCN4 HDDC2 HDGFL3 HDIP1 HECA HES6 HEXB HMGCR HSD17B14 HSDL1 HSPB2 IDH1 IDI2 IGFBP2 IGSF3 IGSF9 ILRUN IMPDH1 INTS12 IP6K3 IQCE IRF1 ISYNA1 ITGB8 ITM2B JPT1 KANK1 KBTBD3 KBTBD4 KIF26A KLHL25 KLHL7 KSR1 LACTB LCN10 LMOD1 LPAR2 LRFN4 LRMDA LRP5 LRRC3 LRRC61 LRRC75A LURAP1 LVRN MAGED1 MAGED4 MAGED4B MAP10 MAP1B MAP2 MAP4K4 MAP6 MAP7 MAPRE1 MARCKSL1 MARK1 MASP1 MAST2 MBNL2 MBOAT2 MEMO1 MEX3D MGST2 MIDN MKRN3 MLLT3 MLXIPL MMP15 MN1 MNT MOCS3 MOSPD1 MPIG6B MPPED2 MYC MYCN MYH14 MYL3 MYO1H MYRFL NAA30 NAV1 NEBL NEO1 NETO2 NFIL3 NIPSNAP3B NKAIN3 NLE1 NMT1 NNAT NOL4L NR3C1 NRG1 NT5C3A NUDT7 NUPR1 PAFAH1B3 PAIP1 PBX1 PBX4 PCYT1B PFKFB4 PHETA1 PHF13 PHF14 PHYHD1 PIP5K1B PIR PLCE1 PLK3 PLSCR3 PLXNA1 POU3F2 POU3F3 PPM1E PPM1H PPM1L PPP1R14B PPP2R3A PRR13 PTP4A1 PTPRS PVALB PXDN PXYLP1 PYCARD RALA RANBP6 RAPH1 RASGEF1B RBM15B RGMA RIN1 RIOX1 RND3 RNF24 RNF6 ROBO2 RPAIN RPS2 RTL8B RUFY3 S100A13 SAMD1 SBK1 SCMH1 SCN1B SCPEP1 SCRT2 SEMA3C SEMA4B SEPTIN8 SH3BP2 SHLD3 SHOC2 SIAH1 SLC16A2 SLC22A23 SLC25A29 SLC35E2B SLC35G5 SLC44A3 SLC9A1 SLCO5A1 SMAP1 SMPX SMURF1 SNX4 SOWAHC SOX11 SPAST SPIN1 SPTSSB SRC SRR SRSF12 SSH3 ST6GAL2 ST8SIA2 ST8SIA4 STARD3NL STEAP2 STRADB SULT1E1 SVBP SYPL2 SYTL3 TBC1D14 TCAF1 TEKT2 TESK2 TIMM29 TIPRL TLCD4 TMEFF1 TMEM126B TOX3 TP53RK TP53TG3B TPMT TPSG1 TRAF4 TRIM16 TRIM17 TRO TSNARE1 TSPAN2 TSPEAR TSPYL5 TTLL1 TUBA1A TUBB2B TUBB3 UBE2D1 UBE2L6 UGCG VASH1 VAT1 VAV2 VCPIP1 VOPP1 VTA1 WFDC1 WIZ WNT4 XPR1 ZBTB7B ZC4H2 ZFP1 ZFP64 ZFP69 ZFTA ZMIZ1 ZNF319 ZNF324B ZNF354A ZNF436 ZNF565 ZNF668 ZNF696 ZNF697 ZNF711 ZNF764 ZNF775 ZSWIM4 ZUP1

Column: 12860_2021_346_MOESM8_ESM.xlsx-BM5-Node2_gene_name
Genes (397): AAR2 AASDHPPT ABCA12 ABHD17C ACTG1 ACTR3 ACVR1B ACVR2A ADGRG1 AFAP1 AGFG2 ALDH1A1 ALOX5 ANKMY2 ANKRD45 ANKRD50 ANXA11 AOPEP APH1A AREL1 ARHGAP18 ARHGAP26 ARHGAP35 ARHGAP39 ARHGAP9 ARK2C ARL10 ARMC6 ARMCX1 ASCL1 AZIN1 BACH2 BCL2 BCL7A BDKRB2 BRME1 BSPRY BTF3L4 BTN3A3 BTNL2 BZW2 C20orf96 C22orf23 C8orf82 C8orf89 CA4 CACFD1 CACNG4 CARHSP1 CBFA2T2 CCDC112 CCDC146 CCDC88C CCDC89 CCDC90B CD24 CD276 CD74 CDKN2A CHD3 CHRNB3 CHST11 CIB2 CMYA5 CNGA3 COA7 COCH CRYGD CSK CSNK1E CSRP2 CTSO CTSZ CTTNBP2 CUEDC1 CXXC4 CYBC1 CYTH2 DBN1 DCC DCK DCX DDAH2 DDR1 DISP3 DLGAP4 DLL3 DNAJC21 DPYSL3 DPYSL5 DRC9 DTD2 DTNA DUSP18 DYNC1I2 DYNLT1 DYRK2 EDA EFNB2 EFR3A ELAVL4 EPHA3 EPHB2 EPS8L1 F2R FAABTP FADS2 FADS6 FAM110A FAM167B FAM171A2 FANCF FAT3 FBLIM1 FBN3 FBXO46 FCRL6 FGD1 FNBP1L FOXK1 FRMD4A FRMD4B FSD1L GAL3ST4 GAREM2 GDF9 GJB3 GLB1L2 GMIP GNA12 GNG4 GOLGA6L4 GPC2 GPR161 GPR173 GPRASP3 GRAMD1A GRAMD4 GRIK3 GSDME GSK3B GSPT2 GSTM4 GTF2IRD1 GTF2IRD2 HAPSTR1 HAS3 HCFC2 HCN4 HDDC2 HDIP1 HECA HES6 HEXB HLA-DPA1 HLA-DPB1 HMGCR HSD17B14 HSDL1 HSPB2 IDH1 IDI2 IGFBP2 IGSF3 IGSF9 ILRUN IMPDH1 INTS12 IP6K3 IQCE IRF1 ISYNA1 ITGB8 ITM2B JPT1 KANK1 KBTBD3 KBTBD4 KIF26A KLHL25 KLHL7 KSR1 LACTB LCN10 LMOD1 LPAR2 LRFN4 LRMDA LRP5 LRRC3 LRRC61 LRRC75A LSS LURAP1 LVRN MAGED1 MAGED4 MAGED4B MAP10 MAP1B MAP2 MAP4K4 MAP6 MAP7 MAPRE1 MARCKSL1 MARK1 MASP1 MAST2 MBNL2 MBOAT2 MEMO1 MEX3D MGST2 MIDN MKRN3 MLLT3 MLXIPL MMP15 MN1 MNT MOCS3 MOSPD1 MPIG6B MPPED2 MYC MYCN MYH14 MYL3 MYO1H MYRFL NAA30 NAV1 NEBL NEO1 NETO2 NFIL3 NIPSNAP3B NKAIN3 NLE1 NMT1 NNAT NOL4L NR3C1 NRG1 NT5C3A NUDT7 NUPR1 PAFAH1B3 PAIP1 PBX1 PBX4 PCYT1B PFKFB4 PHETA1 PHF13 PHF14 PHYHD1 PIP5K1B PIR PLCE1 PLK3 PLXNA1 POU3F2 POU3F3 PPM1E PPM1H PPM1L PPP1R14B PPP1R18 PPP2R3A PRR13 PTP4A1 PTPRS PVALB PXDN PXYLP1 PYCARD RALA RANBP6 RAPH1 RASGEF1B RBM15B RGMA RIN1 RIOX1 RND3 RNF24 RNF6 ROBO2 RPAIN RPS2 RTL8B RUFY3 S100A13 SAMD1 SBK1 SCMH1 SCN1B SCPEP1 SCRT2 SEMA3C SEMA4B SH3BP2 SHLD3 SHOC2 SIAH1 SLC16A2 SLC22A23 SLC25A29 SLC35E2B SLC35G5 SLC44A3 SLC9A1 SLCO5A1 SMAP1 SMPX SMURF1 SNX4 SOWAHC SOX11 SPAST SPIN1 SPTSSB SRC SRR SRSF12 SSH3 ST6GAL2 ST8SIA2 ST8SIA4 STARD3NL STEAP2 STRADB SULT1E1 SVBP SYPL2 SYTL3 TBC1D14 TCAF1 TEKT2 TESK2 TIMM29 TIPRL TLCD4 TMEFF1 TMEM126B TOX3 TP53RK TP53TG3B TPMT TPSG1 TRAF4 TRIM16 TRIM17 TRO TSNARE1 TSPAN2 TSPEAR TSPYL5 TTLL1 TUBA1A TUBB2B TUBB3 UBE2D1 UBE2L6 UGCG VASH1 VAT1 VAV2 VCPIP1 VOPP1 VTA1 WFDC1 WIZ WNT4 XPR1 ZBTB7B ZC4H2 ZFP1 ZFP64 ZFP69 ZFTA ZMIZ1 ZNF319 ZNF324B ZNF354A ZNF436 ZNF565 ZNF668 ZNF696 ZNF697 ZNF711 ZNF764 ZNF775 ZSWIM4 ZUP1

Column: 12860_2021_346_MOESM3_ESM.xlsx-Sheet1-Unnamed_1
Caption: KZFPs with different gene age grades (Figure S2A in Additional file 1, Additional file **3**)  Additional file 3. The annotation information and SDR values of KZFPs in 7 mammals (related to Fig. 2 and Figure S2 in Additional file 1)
Genes (362): PEG3 PRDM9 RBAK TBC1D26 ZFP1 ZFP14 ZFP28 ZFP30 ZFP37 ZFP57 ZFP62 ZFP69 ZFP69B ZFP82 ZFP90 ZFP92 ZIK1 ZIM2 ZIM3 ZKSCAN1 ZKSCAN2 ZKSCAN3 ZKSCAN4 ZKSCAN5 ZKSCAN7 ZKSCAN8 ZNF10 ZNF100 ZNF101 ZNF107 ZNF112 ZNF114 ZNF12 ZNF124 ZNF132 ZNF133 ZNF134 ZNF135 ZNF136 ZNF138 ZNF14 ZNF140 ZNF141 ZNF154 ZNF155 ZNF157 ZNF160 ZNF169 ZNF17 ZNF175 ZNF177 ZNF18 ZNF180 ZNF181 ZNF182 ZNF184 ZNF189 ZNF19 ZNF195 ZNF197 ZNF2 ZNF20 ZNF202 ZNF205 ZNF208 ZNF211 ZNF212 ZNF213 ZNF214 ZNF215 ZNF221 ZNF222 ZNF223 ZNF224 ZNF225 ZNF226 ZNF227 ZNF229 ZNF23 ZNF230 ZNF233 ZNF234 ZNF235 ZNF248 ZNF25 ZNF250 ZNF251 ZNF253 ZNF254 ZNF256 ZNF257 ZNF26 ZNF263 ZNF264 ZNF267 ZNF268 ZNF273 ZNF274 ZNF275 ZNF28 ZNF282 ZNF283 ZNF284 ZNF285 ZNF286A ZNF287 ZNF3 ZNF30 ZNF300 ZNF302 ZNF304 ZNF311 ZNF316 ZNF317 ZNF320 ZNF324 ZNF324B ZNF331 ZNF333 ZNF334 ZNF337 ZNF33A ZNF33B ZNF34 ZNF343 ZNF347 ZNF350 ZNF354A ZNF354B ZNF354C ZNF37A ZNF382 ZNF383 ZNF394 ZNF398 ZNF404 ZNF41 ZNF415 ZNF416 ZNF417 ZNF418 ZNF419 ZNF420 ZNF425 ZNF426 ZNF429 ZNF43 ZNF430 ZNF431 ZNF432 ZNF433 ZNF436 ZNF439 ZNF44 ZNF440 ZNF441 ZNF442 ZNF443 ZNF445 ZNF45 ZNF454 ZNF460 ZNF461 ZNF468 ZNF470 ZNF471 ZNF473 ZNF479 ZNF480 ZNF483 ZNF484 ZNF485 ZNF486 ZNF490 ZNF493 ZNF496 ZNF500 ZNF506 ZNF510 ZNF514 ZNF517 ZNF519 ZNF525 ZNF527 ZNF528 ZNF529 ZNF530 ZNF534 ZNF540 ZNF543 ZNF544 ZNF546 ZNF547 ZNF548 ZNF549 ZNF550 ZNF551 ZNF552 ZNF554 ZNF555 ZNF556 ZNF557 ZNF558 ZNF559 ZNF559-ZNF177 ZNF560 ZNF561 ZNF562 ZNF563 ZNF564 ZNF565 ZNF566 ZNF567 ZNF568 ZNF569 ZNF57 ZNF570 ZNF571 ZNF573 ZNF577 ZNF578 ZNF582 ZNF583 ZNF584 ZNF585A ZNF585B ZNF586 ZNF587 ZNF587B ZNF589 ZNF595 ZNF596 ZNF597 ZNF599 ZNF600 ZNF605 ZNF606 ZNF607 ZNF610 ZNF611 ZNF613 ZNF614 ZNF615 ZNF616 ZNF619 ZNF620 ZNF621 ZNF624 ZNF625 ZNF626 ZNF627 ZNF630 ZNF641 ZNF649 ZNF658 ZNF66 ZNF662 ZNF665 ZNF667 ZNF669 ZNF670 ZNF671 ZNF674 ZNF675 ZNF676 ZNF677 ZNF678 ZNF679 ZNF680 ZNF681 ZNF682 ZNF684 ZNF688 ZNF689 ZNF69 ZNF695 ZNF699 ZNF7 ZNF700 ZNF701 ZNF705A ZNF705B ZNF705D ZNF705G ZNF707 ZNF708 ZNF709 ZNF713 ZNF716 ZNF718 ZNF724 ZNF726 ZNF727 ZNF728 ZNF729 ZNF730 ZNF732 ZNF735 ZNF736 ZNF737 ZNF74 ZNF746 ZNF747 ZNF749 ZNF75A ZNF75D ZNF761 ZNF763 ZNF764 ZNF765 ZNF766 ZNF77 ZNF772 ZNF773 ZNF776 ZNF777 ZNF778 ZNF780A ZNF780B ZNF782 ZNF783 ZNF785 ZNF786 ZNF789 ZNF79 ZNF790 ZNF791 ZNF792 ZNF793 ZNF799 ZNF8 ZNF805 ZNF808 ZNF81 ZNF813 ZNF814 ZNF816 ZNF823 ZNF829 ZNF836 ZNF84 ZNF841 ZNF844 ZNF845 ZNF846 ZNF85 ZNF850 ZNF852 ZNF860 ZNF875 ZNF878 ZNF879 ZNF880 ZNF891 ZNF90 ZNF91 ZNF92 ZNF93 ZNF98 ZNF99 ZSCAN2 ZSCAN32

Column: 12860_2021_346_MOESM9_ESM.xlsx-Sheet1-Unnamed_1
Caption: young-zinc-finger-containing KZFPs in EM7. Since the protein-protein interaction data we used was based on HEK2**9**  Additional file 9. The protein-protein interaction network of human KZFPs and the expression of baits and preys in each sample
Genes (138): RBAK ZFP1 ZFP14 ZFP28 ZFP57 ZFP82 ZIM3 ZKSCAN3 ZKSCAN4 ZKSCAN5 ZKSCAN7 ZKSCAN8 ZNF12 ZNF132 ZNF133 ZNF136 ZNF138 ZNF140 ZNF160 ZNF175 ZNF18 ZNF180 ZNF184 ZNF189 ZNF195 ZNF197 ZNF2 ZNF20 ZNF202 ZNF211 ZNF213 ZNF214 ZNF215 ZNF222 ZNF223 ZNF224 ZNF248 ZNF250 ZNF251 ZNF256 ZNF257 ZNF263 ZNF264 ZNF267 ZNF273 ZNF274 ZNF283 ZNF287 ZNF3 ZNF30 ZNF304 ZNF317 ZNF320 ZNF324 ZNF331 ZNF333 ZNF337 ZNF33A ZNF34 ZNF350 ZNF354A ZNF354C ZNF37A ZNF382 ZNF394 ZNF398 ZNF416 ZNF418 ZNF419 ZNF426 ZNF436 ZNF441 ZNF442 ZNF445 ZNF45 ZNF454 ZNF479 ZNF480 ZNF484 ZNF490 ZNF496 ZNF528 ZNF534 ZNF543 ZNF546 ZNF547 ZNF549 ZNF554 ZNF557 ZNF561 ZNF563 ZNF565 ZNF566 ZNF567 ZNF571 ZNF577 ZNF578 ZNF582 ZNF595 ZNF596 ZNF597 ZNF610 ZNF611 ZNF614 ZNF627 ZNF649 ZNF667 ZNF669 ZNF675 ZNF677 ZNF684 ZNF695 ZNF7 ZNF708 ZNF724 ZNF729 ZNF736 ZNF74 ZNF746 ZNF749 ZNF75D ZNF763 ZNF764 ZNF765 ZNF772 ZNF778 ZNF793 ZNF799 ZNF8 ZNF808 ZNF816 ZNF84 ZNF846 ZNF85 ZNF850 ZNF90 ZNF93 ZNF98

Column: 12860_2021_346_MOESM9_ESM.xlsx-Sheet1-Unnamed_2
Genes (347): ADNP AHCTF1 AKAP8L ALG3 ANKRD28 ANKS3 ANXA11 ARFGAP1 ARK2N BAG2 BANF1 BAZ1A C19orf47 C1QBP CALR CALU CAMK2B CAMK2D CAMK2G CARM1 CASK CBX1 CBX3 CBX5 CCAR2 CCDC6 CCDC86 CCNA2 CCT4 CCT5 CCT8 CDC73 CDK1 CDK2 CDKN2A CENPB CFL1 CHAMP1 CHD4 CLPB CMAS COIL COPA COPG1 COPS8 CSNK2A1 CSNK2A2 CTBP1 CTBP2 CTNNB1 CTR9 CTSB CUL1 CUL3 DAP3 DCAF1 DCAF7 DCD DCDC2C DDB1 DDI2 DDX18 DDX20 DDX21 DDX3X DDX49 DDX50 DDX52 DHX15 DIMT1 DNAJA2 DNAJA3 DNAJB1 DNAJB11 DNAJB6 DNAJC10 DNAJC3 DNAJC7 DVL2 DYNLL1 EFTUD2 EIF3A EIF3B EIF3E EIF3I EIF3L EMD ERBIN ERH FAM199X FHL3 FKBP4 FLG2 GANAB GAR1 GLA GLYR1 GPN1 GRB2 GRWD1 GTF2I GTF3C1 GTF3C2 GTF3C3 GTF3C4 GTF3C5 GYS1 H1-0 H1-10 H1-2 H1-4 HCFC1 HCLS1 HDAC1 HDAC2 HDGF HECTD1 HECTD3 HMGA1 HMGN2 HNRNPH1 HNRNPM HSP90B1 HSPA4 HSPA4L HSPA5 HSPA8 HSPH1 HUWE1 IPO7 IPO8 IQGAP2 IRF2BP2 IRS4 KDM1A KEAP1 KIF23 KIF2C KNOP1 KPNA1 KPNA2 KPNA3 KPNA4 KPNB1 KRI1 KRR1 LAGE3 LANCL1 LAS1L LEO1 LIG3 LMNA LONP1 MAP3K20 MAP7D1 MAPK1 MCM3 MCM6 MIB1 MLF2 MRPS14 MRPS23 MRPS31 MRPS33 MRPS9 MTREX MYH6 MYL6 NACC1 NAP1L4 NAP1L5 NDUFS3 NOL9 NONO NOP2 NPM1 NPM3 NSMCE1 NSMCE2 NSMCE3 NSMCE4A NUBP2 NUCKS1 NUMA1 NUP155 NUP160 NUP205 NUP210 OSGEP PABPN1 PAF1 PAK1IP1 PCBP1 PCM1 PDCD5 PDIA3 PDIA4 PDIA6 PELP1 PGM3 PML PNMA2 PNN POGZ POLDIP2 POLR1C PPAN PPAN-P2RY11 PPHLN1 PPM1G PPP2CA PPP2CB PPP2R1A PPP2R1B PPP4C PPP6R3 PRC1 PRKCA PRMT1 PRPF19 PSMC3 PSMC5 PSMD3 PSPC1 PYCR1 PYCR3 RACK1 RAD50 RANBP2 RBBP7 RBM42 RCN1 RCN2 RCOR1 RCOR3 RFC1 RIOX1 RIPK4 RPL18A RPL19 RPL21 RPS24 RPS27A RRP12 RRP1B RSL1D1 S100A9 SART3 SAV1 SCAND1 SCML1 SDF2L1 SEH1L SET SETSIP SF3A3 SFPQ SH3KBP1 SIRT1 SKIC8 SMARCAD1 SMC1A SMC2 SMC5 SMC6 SNRNP200 SNRPD2 SNX17 SQSTM1 SRP19 SRRM2 SRSF7 STIP1 STUB1 SUFU SYNCRIP TARS2 TASOR2 TCAF1 TCOF1 TCP1 TES TEX10 TIMM50 TNPO1 TOP2B TP53BP1 TP73 TPP1 TPR TPX2 TRIM24 TRIM28 TRIM33 TRIM37 TRIM39 TRIOBP TRIP6 TSPYL2 TXLNA UBE2O UBR5 UBTF UGGT1 UHRF1 USP11 USP34 USP7 USP9X UTRN WDR26 WDR62 XRCC1 YTHDC2 ZBTB16 ZBTB40 ZC3H18 ZFP30 ZIK1 ZKSCAN1 ZKSCAN3 ZKSCAN4 ZKSCAN8 ZMYM2 ZNF114 ZNF136 ZNF146 ZNF225 ZNF227 ZNF234 ZNF24 ZNF282 ZNF316 ZNF446 ZNF45 ZNF460 ZNF514 ZNF574 ZNF595 ZNF669 ZNF677 ZNF724 ZNF74 ZNF768 ZNF805 ZRANB2 ZSCAN18

Column: 12860_2021_346_MOESM9_ESM.xlsx-Sheet1-Unnamed_3
Genes (358): ADNP AHCTF1 AKAP8L ALG3 ANKRD28 ANKS3 ANXA11 ARFGAP1 ARK2N BAG2 BANF1 BAZ1A C19orf47 C1QBP CALR CALU CAMK2B CAMK2D CAMK2G CARM1 CASK CBX1 CBX3 CBX5 CCAR2 CCDC6 CCDC86 CCNA2 CCT4 CCT5 CCT8 CDC73 CDK1 CDK2 CDKN2A CENPB CFL1 CHAMP1 CHD4 CLPB CMAS COIL COPA COPG1 COPS8 CSNK2A1 CSNK2A2 CSNK2B CTBP1 CTBP2 CTNNB1 CTR9 CTSB CUL1 CUL3 DAP3 DCAF1 DCAF7 DCD DCDC2C DDB1 DDI2 DDX18 DDX20 DDX21 DDX3X DDX49 DDX50 DDX52 DHX15 DIMT1 DNAJA2 DNAJA3 DNAJB1 DNAJB11 DNAJB6 DNAJC10 DNAJC3 DNAJC7 DVL2 DYNLL1 EFTUD2 EIF3A EIF3B EIF3E EIF3F EIF3I EIF3L EMD ERBIN ERH FAM199X FHL3 FKBP4 FLG2 GANAB GAR1 GLA GLYR1 GPN1 GRB2 GRWD1 GTF2I GTF3C1 GTF3C2 GTF3C3 GTF3C4 GTF3C5 GYS1 H1-0 H1-10 H1-2 H1-4 HCFC1 HCLS1 HDAC1 HDAC2 HDGF HECTD1 HECTD3 HMGA1 HMGN2 HNRNPH1 HNRNPM HSP90B1 HSPA4 HSPA4L HSPA5 HSPA8 HSPH1 HUWE1 HYOU1 IPO7 IPO8 IQGAP2 IRF2BP2 IRS4 KDM1A KEAP1 KIF23 KIF2C KNOP1 KPNA1 KPNA2 KPNA3 KPNA4 KPNB1 KRI1 KRR1 LAGE3 LANCL1 LAS1L LENG8 LEO1 LIG3 LMNA LONP1 MAP3K20 MAP7D1 MAPK1 MCM3 MCM6 MIB1 MLF2 MRPS14 MRPS23 MRPS31 MRPS33 MRPS9 MTREX MYH6 MYL6 NACC1 NAP1L4 NAP1L5 NDUFS3 NOL9 NONO NOP2 NPM1 NPM3 NSMCE1 NSMCE2 NSMCE3 NSMCE4A NUBP2 NUCKS1 NUMA1 NUP155 NUP160 NUP205 NUP210 OSGEP PABPN1 PAF1 PAK1IP1 PCBP1 PCM1 PDCD5 PDIA3 PDIA4 PDIA6 PELP1 PGM3 PML PNMA2 PNN POGZ POLDIP2 POLR1C PPAN PPAN-P2RY11 PPHLN1 PPM1G PPP2CA PPP2CB PPP2R1A PPP2R1B PPP4C PPP6R3 PRC1 PRKCA PRMT1 PRPF19 PRRC2B PSMC3 PSMC5 PSMD3 PSPC1 PYCR1 PYCR3 RACK1 RAD50 RANBP2 RBBP7 RBM42 RCN1 RCN2 RCOR1 RCOR3 RFC1 RIOX1 RIPK4 RNH1 RPL18A RPL19 RPL21 RPS24 RPS27A RPS9 RRP12 RRP1B RSL1D1 S100A9 SART3 SAV1 SCAND1 SCML1 SCRIB SDF2L1 SEH1L SET SETSIP SF3A3 SFPQ SH3KBP1 SIRT1 SKIC8 SMARCAD1 SMC1A SMC2 SMC5 SMC6 SNRNP200 SNRPD2 SNX17 SQSTM1 SRP19 SRRM2 SRSF7 STIP1 STUB1 SUFU SYNCRIP TARS2 TASOR2 TCAF1 TCOF1 TCP1 TES TEX10 TIMM50 TNPO1 TOP2B TP53BP1 TP73 TPP1 TPR TPX2 TRIM24 TRIM26 TRIM27 TRIM33 TRIM37 TRIM39 TRIOBP TRIP6 TSPYL2 TXLNA UBE2O UBR5 UBTF UGGT1 UHRF1 USP11 USP34 USP7 USP9X UTRN WDR26 WDR62 XRCC1 YTHDC2 ZBTB12 ZBTB16 ZBTB40 ZC3H18 ZFP30 ZIK1 ZKSCAN1 ZKSCAN3 ZKSCAN4 ZKSCAN8 ZMYM2 ZNF114 ZNF136 ZNF146 ZNF225 ZNF227 ZNF234 ZNF24 ZNF282 ZNF316 ZNF446 ZNF45 ZNF460 ZNF514 ZNF546 ZNF574 ZNF595 ZNF669 ZNF677 ZNF724 ZNF74 ZNF768 ZNF805 ZRANB2 ZSCAN18
